Paper: PMC8417883 (part 1 of 2)
Source: Rummagene, which extracts columns of genes from supplementary tables. Genes are given as human symbols even where the study used another organism, and not in the table's order.

Column: Table_2.xlsx-CR_vs_HC-SYMBOL
Caption: and 524 DMRs (335 genes) in the TOL patients in comparison with healthy controls (**Supplementary Table 2**)  Click here for additional data file
Genes (235): ABCC1, ABR, ACAP2, ADAMTS14, ADPRHL1, AFF1, AGAP2, AGAP3, AGO3, AGPAT4, AGTRAP, AKR7A3, AKR7L, ANKMY1, AP3S2, AQP9, ARHGEF10, ASB1, ASTN2, ATXN1, BANF2, BCL11A, BCL11B, BCL2L14, BZW2, C11orf21, C2orf76, CALR, CAMK1D, CDK13, CERS6, CFAP58, CHLSN, CHSY1, CIMAP1C, CLCN7, CLSTN1, CMIP, CNTNAP5, COPRS, CPLX4, CPXM2, CRISPLD2, CTBP1, CUX1, CXCR6, DCLRE1A, DCUN1D3, DGKA, DLG2, DNAJC6, DNMT3A, DTNB, DYSF, EDNRB, EEPD1, EHD1, EIF4G1, ELANE, ELP1, ENO1, ENOX1, EPHB3, EPS15L1, ERAP1, ERCC3, ERICH1, ESRP2, FAM107B, FAM168A, FAT1, FBRSL1, FBXL16, FGF12, FLT1, FNDC1, FNDC3B, FNIP2, FOXK2, FOXN2, FPR2, FRMD4A, FUT7, FXYD1, FXYD2, G2E3, GLB1L, HDAC4, HECTD4, HFE, HIF3A, HIPK2, HIVEP3, HK1, HLA-A, HLA-C, HSD17B12, HSF1, IFFO1, IL10RB, IL22RA2, IL32, INPP5A, IRF4, KANSL2, KCNH2, KCNIP1, KCNQ1, KCNT1, KIDINS220, KLHDC7B, LARP4B, LGALS13, LGI3, LHPP, LHX6, LIMK1, LPP, LRRC27, LRRFIP1, LTA, LYRM9, MAD1L1, MAEA, MAG, MAN2B1, MANBA, MAST3, MGRN1, MPRIP, MPZL3, MRTO4, MS4A3, MSH3, MSLN, NCOR2, NEDD4L, NKAIN4, NSMCE2, NUAK2, NUDT12, NUP98, PACS2, PACSIN1, PALLD, PARP8, PCBD1, PDE7B, PDE8A, PEX14, PFKP, PGGHG, PITRM1, PKD1, PMEPA1, PNKD, POLK, PPP2R2C, PRDM11, PRDM16, PRKAG2, PRKAR1B, PROSER2, PRRC2A, PSD4, PTPRN2, QTMAN, RAC1, RALBP1, RASSF2, RBM47, RETREG1, RGS3, RNF39, ROR1, RPL13, RPTOR, S100A13, SAMSN1, SCARA5, SDF4, SDHA, SEL1L2, SET, SFTA2, SH2D3C, SH3GL1, SHANK2, SKI, SLC12A7, SLC17A9, SLC24A4, SLC25A37, SLC26A1, SLC37A3, SLC9B1, SLX9, SMC2, SOAT1, SPG21, SPIDR, SSBP3, STAB1, SYNGAP1, TAFA5, TANC1, TGFBR3, THADA, TLE4, TMC7, TMIGD3, TNN, TNNT3, TNPO1, TOP1MT, TP73, TRAPPC9, TREML4, TRPM2, TSNARE1, TUBGCP6, UBAC2, UBR5, UNKL, WDR90, XRCC3, YWHAE, ZBTB46, ZC3H3, ZFP36L1, ZFPM1, ZMIZ1, ZNF431, ZNF516, ZNF714

Column: Table_2.xlsx-TOL_vs_HC-SYMBOL
Caption: and 524 DMRs (335 genes) in the TOL patients in comparison with healthy controls (**Supplementary Table 2**)  Click here for additional data file
Genes (308): ABCA13, ABCA3, ABCA6, ACAD8, ADIPOR2, AFF4, AIMP1, AKAP12, AKR1D1, AMFR, ANGPTL8, ANKFY1, AP1B1, AP2A2, AP2M1, ARG1, ARHGAP22, ARHGAP24, ASIC2, ATF7, ATP1A4, ATP2A3, ATP6V1B2, ATP8B2, ATP9A, BAIAP2, BAIAP2L1, BANP, BAZ1B, BLTP3A, BMPR1B, BRF1, BTLA, C1QTNF9, C5orf34, CCDC150, CCDC57, CCDC85C, CCDC92, CCR7, CD109, CD53, CEBPE, CEBPZOS, CELF2, CEP135, CFAP92, CHPT1, CLEC14A, CLRN1, CNTNAP5, COG5, COL18A1, COL23A1, COLQ, COPA, COPRS, CPM, CPSF3, CPT1A, CRCP, CREB1, CSNK1D, CTBP2, CUL3, CXADR, DAZAP1, DCP1A, DDX10, DEFA4, DENND3, DEPTOR, DHODH, DHRS4L2, DIPK1B, DNAJB12, DYNC1H1, DYRK4, EDNRB, EIF3A, ELK3, EMC8, EML5, EML6, ENOSF1, EP400, ESM1, ESS2, EXOC4, FAF2, FAM168A, FAM193B, FNDC1, FNDC3B, FOXF1, FSIP1, FUBP3, GAA, GALNS, GALNT12, GEMIN4, GGT1, GRB10, GRID1, GRK4, GSG1L, HDAC4, HDLBP, HHLA2, HIPK3, HIVEP2, HLA-DQB1, HNRNPUL1, HOMER1, HSD11B1, IGFBP5, IL40, ILF2, INPP5A, IRF2, ITGB1BP1, ITPR2, JAZF1, KANSL1, KAT2B, KCNAB1, KDM4B, KIAA1549L, KLF7, KSR1, LGALS13, LGALS8, LGI3, LMTK2, LPP, LRP2, LRRC27, LRRN4, LTBP1, LYPD5, LYPD8, LYST, MAD1L1, MAGI2, MARCHF1, MARCHF8, MARK3, MAST4, MBNL1, MCF2L2, MCOLN2, MED27, METTL8, MGMT, MLC1, MME, MMP27, MOV10L1, MRM3, MRPL28, MRTO4, MSLN, MSRA, MVB12B, MYOM2, NADK2, NADSYN1, NAT14, NDUFAF1, NDUFV2, NEGR1, NFATC2, NFX1, NOB1, NOTCH1, NOX4, NPFF, NQO2, NUMA1, OGFR, OR5A2, OR6B1, P4HB, PACSIN2, PAK2, PCBP3, PCMTD1, PCNT, PDE4D, PDE4DIP, PGS1, PHAF1, PILRB, PIWIL1, PKM, PLCL2, PLEKHA7, PLPPR3, PML, POLE, POR, PPP3CA, PREP, PRKAG2, PRRC2A, PRTN3, PTPA, PTPRN2, PTPRO, PTX4, QPCT, RAB11FIP2, RAB5B, RAD51B, RAD51D, RAP2A, RAPSN, RBM8A, RECK, REV3L, RFX7, RGS12, RIOX2, RIPOR2, ROR1, RPTOR, RUFY1, RUNX3, SCAF11, SCN8A, SERPINB5, SFI1, SFSWAP, SHANK2, SHROOM1, SIRPB1, SLAMF6, SLC13A4, SLC16A7, SLC1A2, SLC22A23, SLC25A32, SLC25A33, SLC36A4, SLC51A, SLC9A9, SNX24, SORCS2, SOS1, SP110, SPG7, SS18L2, SSH1, STIM2, STIMATE-MUSTN1, SUN1, SZT2, TAB2, TBC1D2, TBC1D2B, TBC1D5, TBCD, TCFL5, TERF2, TFCP2, TFDP1, TGFBI, THADA, THNSL2, TMC7, TMEM87A, TRAF2, TRAK1, TRAPPC10, TRAPPC6A, TRAPPC9, TRIM10, TRIM27, TRIM34, TRIM39, TSHR, TTC22, TTN, TUBGCP5, TUT1, UBASH3B, UBN1, UQCC1, USP10, USP6NL, UTP25, UTRN, VPS53, WDFY1, WDFY4, WDR20, WDR25, WDR27, WRAP73, XXYLT1, YWHAZ, ZBTB40, ZC3H18, ZCCHC7, ZDHHC14, ZNF365, ZNF714, ZNRF2

Column: Table_2.xlsx-CR_vs_TOL-SYMBOL
Caption: and 524 DMRs (335 genes) in the TOL patients in comparison with healthy controls (**Supplementary Table 2**)  Click here for additional data file
Genes (2469): AADACL3, AAGAB, AAK1, ABCA13, ABCA9, ABCB11, ABCC1, ABCC11, ABCC2, ABCC6, ABCG1, ABHD12B, ABHD18, ABHD2, ABL1, ABLIM3, ABR, ABTB2, ABTB3, ACACA, ACAD8, ACADL, ACAP2, ACAT1, ACKR5, ACOT1, ACOT13, ACOT7, ACSBG1, ACSL1, ACSM5, ACSM6, ACSS1, ACTMAP, ACTN1, ACTR5, ACVR1B, ADAD2, ADAM10, ADAM19, ADAM30, ADAMTS14, ADAMTS4, ADAP1, ADAR, ADARB1, ADARB2, ADAT1, ADCY10, ADCY2, ADCY3, ADCY9, ADD1, ADGB, ADGRA2, ADGRE1, ADGRG3, ADGRV1, ADIPOR2, ADISSP, ADK, ADRA1A, ADSS2, ADTRP, AFAP1, AFF1, AFF3, AFF4, AGAP2, AGAP3, AGBL4, AGFG1, AGL, AGO2, AGO3, AGPAT3, AGPS, AGTRAP, AHCY, AHCYL1, AHCYL2, AHI1, AIF1, AIG1, AK1, AK2, AK5, AKAP12, AKAP13, AKAP5, AKAP9, AKNA, AKNAD1, AKR1D1, AKT3, ALAS1, ALDH2, ALDH4A1, ALG10, ALG14, ALG9, ALMS1, ALOX5AP, ALPK1, ALPK3, AMACR, AMBRA1, AMFR, AMPD3, ANAPC10, ANAPC16, ANAPC7, ANGEL2, ANGPT1, ANGPT2, ANGPTL8, ANK3, ANKFY1, ANKH, ANKLE2, ANKRD1, ANKRD11, ANKRD12, ANKRD13A, ANKRD22, ANKRD28, ANKRD33B, ANKRD54, ANKS6, ANO10, ANO6, ANO7, ANTXR1, ANXA11, ANXA4, ANXA5, AOAH, AOC2, AOPEP, AOX1, AP1B1, AP1G1, AP1G2, AP1M1, AP2A2, AP2M1, AP3M2, AP3S1, AP3S2, AP4S1, APBA2, APBB1IP, APBB2, APIP, APLF, APMAP, APP, APPL2, AQP8, AQP9, ARAP1, ARFIP1, ARG1, ARHGAP10, ARHGAP15, ARHGAP18, ARHGAP22, ARHGAP26, ARHGAP31, ARHGEF10, ARHGEF17, ARHGEF26, ARHGEF3, ARID1B, ARID3B, ARID5B, ARK2N, ARL11, ARMC2, ARMC8, ARMC9, ARMH1, ARMH3, ARNT, ARRB1, ARRB2, ARRDC5, ARSB, ARSG, ART5, ASAP1, ASAP3, ASB1, ASB6, ASB7, ASCC2, ASH2L, ASIC2, ASPH, ASPM, ASPRV1, ATAT1, ATF7, ATG13, ATG5, ATG7, ATOX1, ATP11A, ATP1A1, ATP1B3, ATP2A2, ATP2A3, ATP2B2, ATP2C1, ATP5MC2, ATP6V0A1, ATP6V0B, ATP6V1A, ATP6V1B2, ATP6V1C2, ATP6V1E1, ATP8B1, ATP8B2, ATP8B4, ATP9B, ATRN, ATXN1, ATXN7, AUTS2, AVIL, AVL9, AXDND1, AZU1, B3GALT1, B3GNT2, B4GALNT3, B4GALT1, BABAM2, BACE1, BACH2, BAIAP2, BAIAP2L1, BANP, BASP1, BAZ1A, BAZ1B, BAZ2B, BBX, BCAP29, BCAS3, BCAT1, BCKDHA, BCL10, BCL11A, BCL2, BCL2L1, BCL2L15, BCLAF1, BCO2, BCR, BDH1, BDP1, BIN2, BIRC3, BLM, BLTP3A, BMAL2, BMP10, BMPR1B, BNIP2, BOD1L1, BORCS5, BORCS8-MEF2B, BPIFB1, BRAF, BRAT1, BRCA2, BRD2, BRD4, BRF1, BRI3BP, BRSK2, BSPRY, BTBD19, BTD, BTLA, BTN3A3, BTRC, BZW2, C10orf105, C11orf42, C11orf65, C12orf56, C12orf71, C19orf38, C1GALT1, C1QTNF3, C1orf105, C1orf115, C1orf174, C1orf21, C1orf216, C20orf144, C20orf203, C2orf68, C5orf63, CA13, CA5A, CABCOCO1, CACNA1A, CACNA1C, CACNA1D, CACNA2D1, CACNA2D4, CALR, CAMK2G, CAMKK2, CAMTA1, CANX, CAPN1, CAPN14, CARD11, CARS2, CASP7, CASP8, CASQ2, CASS4, CAST, CATIP, CATSPERE, CAVIN1, CBFA2T2, CBS, CCDC126, CCDC141, CCDC149, CCDC150, CCDC200, CCDC30, CCDC34, CCDC57, CCDC66, CCDC69, CCDC88B, CCDC88C, CCDC92, CCDC93, CCIN, CCL26, CCM2L, CCNA1, CCND2, CCNH, CCNY, CCPG1, CCR6, CCR7, CD247, CD44, CD59, CD63, CD82, CD83, CDA, CDC42BPB, CDC42EP3, CDC50A, CDH1, CDH23, CDH4, CDK11B, CDK14, CDK19, CDK5RAP1, CDK5RAP2, CDK6, CDKAL1, CDRT15L2, CEACAM1, CEACAM18, CEACAM3, CEACAM6, CEBPE, CEBPZOS, CECR2, CELA2A, CELF1, CELF2, CEMIP2, CENPP, CEP131, CEP135, CEP164, CEP350, CERK, CERS6, CFAP20DC, CFAP418, CFAP58, CFAP61, CFAP92, CFDP1, CGNL1, CHAMP1, CHCHD5, CHCHD6, CHD1L, CHD7, CHD8, CHEK2, CHI3L1, CHIC2, CHIT1, CHKA, CHLSN, CHMP2B, CHN1, CHN2, CHP1, CHPT1, CHRM2, CHRM3, CHST11, CHST15, CHSY1, CHUK, CIB1, CINP, CISD1, CLASP1, CLCN6, CLCN7, CLEC12A, CLEC14A, CLEC16A, CLEC5A, CLEC7A, CLEC9A, CLINT1, CLMP, CLRN1, CLSTN1, CLTCL1, CLXN, CMIP, CMKLR1, CMSS1, CMTM7, CMYA5, CNDP1, CNIH4, CNNM2, CNNM4, CNRIP1, CNTRL, COG1, COG2, COG5, COG7, COL12A1, COL17A1, COL18A1, COL23A1, COL4A1, COLQ, COMMD1, COMMD7, COP1, COPA, COPS2, COPS3, COQ8A, CORO1C, CORO2A, COX10, CPA6, CPB2, CPD, CPEB4, CPLANE1, CPM, CPNE1, CPNE2, CPNE6, CPOX, CPQ, CPSF3, CPSF6, CPT1A, CRACDL, CRACR2A, CRB1, CRCP, CREB1, CREB3L2, CREB3L4, CREG1, CREM, CRIM1, CRISPLD2, CRLS1, CRPPA, CRY2, CRYBG3, CRYL1, CS, CSDE1, CSF2RB, CSF3R, CSGALNACT1, CSNK1D, CSPP1, CSTA, CTBP1, CTBP2, CTDP1, CTDSPL, CTIF, CTNNBL1, CTSG, CTTN, CUBN, CUL1, CUL2, CUL3, CUX1, CWC27, CWF19L1, CXADR, CXCL17, CXCR1, CXXC1, CYB5R2, CYB5R5, CYP19A1, CYP27C1, CYP2E1, CYREN, CYRIB, CYSLTR2, CYTH3, CYTIP, CYYR1, D2HGDH, DAAM1, DAGLB, DAP, DAPK2, DAZAP1, DAZAP2, DBF4B, DCAF4L1, DCAF5, DCAF7, DCAF8, DCDC2B, DCLRE1A, DCP1A, DCP2, DCT, DCTN2, DCUN1D1, DCUN1D3, DDAH1, DDX10, DDX21, DDX31, DEFA4, DENND1A, DENND1B, DENND2B, DENND3, DENND5B, DEPDC7, DEPTOR, DGCR2, DGKD, DGKG, DGKZ, DGUOK, DHODH, DHRS4L2, DHRS7, DHRS9, DHTKD1, DHX16, DHX29, DIAPH1, DIAPH3, DIP2A, DIP2B, DIP2C, DIPK1B, DIS3L2, DISC1, DLC1, DLEC1, DLEU7, DLG2, DLGAP1, DLGAP4, DMC1, DMXL2, DNAAF10, DNAH14, DNAH3, DNAH6, DNAI2, DNAJB12, DNAJC1, DNAJC18, DNAJC3, DNAJC5, DNAJC7, DNAL4, DNM2, DNM3, DOCK1, DOCK10, DOCK2, DOCK4, DOCK5, DOCK8, DOP1B, DPH1, DPH5, DPP3, DPP6, DPY19L3, DPYD, DPYSL5, DRAM1, DRG1, DRGX, DSTYK, DTNB, DTWD2, DUSP10, DYM, DYNC1H1, DYRK1A, DYRK4, DYSF, DZIP1L, E2F3, E2F7, ECE1, ECRG4, EDARADD, EDC3, EDEM2, EEA1, EEF1AKMT2, EEPD1, EFR3A, EGFL7, EGR3, EHMT1, EI24, EIF3A, EIF3H, EIF4G1, EIF4G3, EIPR1, ELANE, ELAPOR1, ELK3, ELL, ELL2, ELMO1, ELP1, EMC1, EMC8, EMILIN2, EML4, EML6, ENC1, ENO1, ENOSF1, ENPP4, ENTHD1, ENTPD1, ENTPD4, ENTREP2, EP400, EPB41, EPB41L3, EPG5, EPHA2, EPHB3, EPHX1, EPS15, EPS15L1, ERAP2, ERC1, ERCC3, ERCC6L2, ERG, ERGIC1, ERI1, ERI3, ERICH1, ERMARD, ERN1, ESD, ESM1, ETFBKMT, ETFDH, ETNK1, ETS1, ETS2, ETV6, EVI5, EVL, EXOC2, EXOC3, EXOC4, EXOC6, EXOC7, EXT1, EYS, F12, FABP5, FADD, FAF2, FAM107B, FAM111A, FAM120A, FAM120B, FAM124A, FAM133B, FAM149B1, FAM151B, FAM161B, FAM162A, FAM163B, FAM167A, FAM168A, FAM174A, FAM178B, FAM184A, FAM193B, FAM216B, FAM221A, FAM227B, FAM234A, FAM241A, FAM47E, FAM53B, FANCA, FANCM, FAP, FAR2, FARP1, FARS2, FARSB, FASTKD2, FBN1, FBXL14, FBXL17, FBXL18, FBXO32, FBXO38, FBXO5, FBXO8, FBXO9, FBXW11, FBXW2, FCAR, FCER1G, FCGR2A, FCHSD2, FCN1, FECH, FER, FER1L5, FER1L6, FEZ2, FGD4, FGD5, FGF12, FGFR2, FGGY, FHIT, FIBP, FIG4, FILIP1L, FKBP15, FKBP9, FLI1, FLOT1, FLT1, FLYWCH1, FMNL2, FMNL3, FNBP1, FNDC3B, FNIP2, FOLR3, FOSB, FOXJ2, FOXK1, FOXK2, FOXN2, FOXN3, FOXO1, FOXP1, FPR2, FRMD4A, FRMD4B, FRMPD2, FRY, FSIP1, FTO, FUBP3, FUT4, FXYD1, FXYD2, FYB1, FYCO1, FYN, FZR1, G2E3, GAA, GAB2, GABPB1, GADL1, GALC, GALNS, GALNT10, GALNT12, GALNT14, GALNT2, GALNT3, GANC, GAPVD1, GARRE1, GAS7, GATAD2A, GATAD2B, GBA1, GBE1, GCA, GCNT1, GDE1, GDI2, GDPD1, GEMIN4, GEN1, GET4, GFOD1, GGH, GGT1, GGT6, GIMAP1, GIMAP8, GINS3, GIT2, GJB6, GLB1, GLB1L, GLDN, GLG1, GLIPR2, GLRX2, GLT1D1, GLYCTK, GM2A, GMDS, GNA12, GNAI3, GNAQ, GNG2, GNG7, GNL1, GOLM2, GOLPH3, GON4L, GORASP2, GP6, GPAT4, GPATCH2, GPD2, GPLD1, GPR176, GPR180, GPR21, GPSM2, GPX3, GRAMD1B, GRB10, GRB2, GRHL2, GRK2, GRK3, GRK4, GRM4, GSAP, GSDMD, GSG1, GSG1L, GSK3B, GSN, GSTZ1, GTF2E2, GTF2IRD1, GTF3C2, GTPBP1, GUCY2D, GXYLT2, GYG1, H3C1, H6PD, HADH, HAL, HAUS6, HBS1L, HCAR2, HCAR3, HCFC2, HCK, HCLS1, HDAC4, HDAC5, HDAC9, HDC, HDDC2, HDLBP, HEATR1, HEATR5B, HECTD1, HECTD2, HECTD4, HECW2, HERC4, HERC5, HGD, HHEX, HHLA2, HIBADH, HIF1A, HIF3A, HIP1, HIPK2, HIPK3, HIVEP1, HIVEP2, HIVEP3, HK1, HK2, HLA-C, HM13, HMBOX1, HMGA2, HMGCL, HMGCR, HNRNPA1L2, HNRNPA3, HNRNPLL, HNRNPUL1, HOGA1, HOMER1, HOMER2, HOOK2, HOXD13, HP, HPD, HPS4, HPS5, HRH1, HRH4, HS3ST3B1, HSD11B1, HSD17B12, HSD17B2, HSF2BP, HSPA9, HSPBAP1, HTR3A, HTRA1, HTRA4, IDH2, IDI1, IFFO1, IFIH1, IFNGR2, IFRD1, IFT54, IGF1R, IGF2BP2, IGF2BP3, IGFBP5, IGFBP7, IKZF1, IKZF2, IKZF4, IL12RB2, IL18R1, IL19, IL1R1, IL21R, IL22RA2, IL33R, ILRUN, IMMT, INA, INAVA, INO80D, INPP1, INPP5A, INPP5D, INPP5K, INSIG2, INTS15, IP6K3, IPCEF1, IPO13, IQCB1, IQCE, IQGAP2, IQSEC1, IRAG1, IRAK2, IRAK3, IRF2, IRF4, IRF8, IRX1, ISCU, ITFG1, ITGA1, ITGAE, ITGAL, ITGB1BP1, ITGB2, ITGB3BP, ITGB7, ITGB8, ITPKB, ITPR1, ITPR2, ITPR3, ITSN1, ITSN2, JAK3, JAKMIP3, JAZF1, JCAD, JDP2, JPH3, KANK1, KANSL1, KANSL1L, KAT6B, KATNIP, KCNAB1, KCNAB2, KCNE1, KCNE3, KCNH2, KCNIP1, KCNJ10, KCNJ15, KCNK13, KCNMA1, KCNN3, KCNQ1, KCNQ5, KCNT2, KCTD4, KDM2A, KDM4B, KDM5B, KDM6B, KDM7A, KIAA0040, KIAA0232, KIAA0319L, KIAA0513, KIAA0586, KIAA0753, KIAA1549L, KIAA1958, KIDINS220, KIF13A, KIF13B, KIF17, KIF1B, KIF20A, KIF21B, KIF24, KIF5C, KIF6, KIFBP, KIFC1, KIN, KLF11, KLF12, KLF5, KLF7, KLHL2, KLHL22, KLHL5, KLHL8, KMO, KMT2E, KMT5A, KPNA1, KPNA7, KREMEN1, KRI1, KRT17, KRT23, KSR1, KSR2, L2HGDH, LAIR1, LAMB1, LAMB3, LANCL1, LAPTM4A, LARP1, LARP4B, LARS1, LARS2, LAX1, LBR, LCN2, LCP2, LDAH, LETM2, LGALS3, LGALSL, LGR4, LHFPL2, LHFPL5, LILRB1, LIMD1, LIME1, LIMK2, LIMS1, LIN52, LIN54, LIPC, LITAF, LMAN2, LMF1, LMO2, LMTK1, LMTK2, LNX2, LONRF1, LPCAT1, LPIN1, LPIN2, LPL, LPO, LPP, LRBA, LRCH1, LRFN2, LRG1, LRIG1, LRMDA, LRP2, LRP5, LRPAP1, LRRC27, LRRC41, LRRC57, LRRC71, LRRC74A, LRRC8A, LRRC8B, LRRC8C, LRRC9, LRRFIP1, LRRK1, LRRN4, LSM1, LTA, LTBP1, LY6G5C, LY86, LY9, LYN, LYPD4, LYPD6B, LYPD8, LYSET, LYST, LYZ, LZTFL1, MACC1, MACF1, MACROH2A1, MAD1L1, MAEA, MAGI2, MAML1, MAML3, MAN2A2, MANBA, MANBAL, MAP2K1, MAP2K5, MAP2K6, MAP3K2, MAP3K20, MAP3K4, MAP3K5, MAP3K7CL, MAP4K4, MAP6, MAP7, MAPK1, MAPK14, MAPKAPK2, MARCHF1, MARCHF2, MARCHF7, MARCHF8, MARCO, MARF1, MARK2, MARK3, MARK4, MAST3, MAST4, MAX, MBD1, MBD6, MBNL1, MBP, MBTD1, MBTPS1, MCCC1, MCF2L2, MCFD2, MCM2, MCOLN2, MCPH1, MCTP1, MCU, MCUB, MDC1, ME3, MECOM, MED12L, MED13L, MED24, MED27, MEF2C, MEF2D, MEFV, MELK, MEOX1, MEP1A, MERTK, METTL16, METTL21A, METTL8, METTL9, MFAP3, MFSD1, MFSD2A, MGA, MGAM, MGAT5, MGLL, MGRN1, MGST3, MIA2, MIB1, MICAL2, MICAL3, MICU2, MIDEAS, MIF4GD, MIIP, MINDY2, MINDY4, MINPP1, MIPEP, MISO1, MKI67, MKNK1, MLC1, MLLT1, MME, MMP20, MMP25, MMS19, MNAT1, MOB3A, MOGS, MOK, MOSMO, MOV10L1, MPHOSPH10, MPO, MPP7, MPRIP, MPZL1, MPZL3, MRC2, MRM3, MROH6, MRPL1, MRPL3, MRPS23, MRPS35, MRTFA, MS4A1, MS4A3, MSH3, MSH6, MSI2, MSRA, MSRB1, MTA3, MTAP, MTARC1, MTF1, MTG2, MTHFD1L, MTHFD2L, MTIF2, MTMR4, MTMR7, MTRR, MTSS1, MVB12B, MXD1, MYB, MYCBPAP, MYH10, MYLK4, MYO1B, MYO1C, MYO1D, MYO5A, MYO9B, MYOM1, MYOM2, MYORG, MYOZ3, NAA16, NAA60, NAB1, NABP2, NACA, NADK, NADSYN1, NAGK, NARF, NAV3, NBAS, NBN, NBPF8, NCALD, NCBP3, NCEH1, NCF2, NCK1, NCK2, NCOA4, NCOR2, NDE1, NDEL1, NDFIP1, NDRG1, NDRG3, NDUFA10, NDUFAF6, NDUFB9, NDUFS2, NDUFS8, NEDD4, NEDD9, NEK3, NEK6, NEK7, NEK9, NEO1, NEU3, NF1, NFAM1, NFATC2, NFE2, NFIA, NFIC, NFIL3, NFKB1, NFX1, NHERF1, NHLRC3, NIBAN1, NID1, NINJ2, NIPBL, NISCH, NLK, NLN, NLRC4, NLRC5, NLRP3, NMNAT1, NMNAT2, NMNAT3, NOB1, NOD1, NOD2, NOL8, NOP10, NOS1AP, NOTCH1, NOTCH4, NPC1, NPFF, NPL, NPLOC4, NQO2, NR1H4, NR1I2, NR2C2, NR5A1, NR5A2, NRDE2, NRF1, NRXN1, NSD2, NSD3, NSMCE1, NSMCE2, NSRP1, NSUN2, NSUN3, NT5M, NTNG2, NUAK2, NUCKS1, NUDT3, NUDT5, NUDT7, NUMA1, NUMB, NUP155, NUP210L, NUP35, NUP88, NUP93, NUP98, NUS1, NXF1, NXPH3, OAF, OASL, OCIAD1, OCLN, ODAD4, OLA1, OLFM4, OLR1, OPRM1, OR10P1, OR2B11, OR3A2, OR51I1, OR52K2, OR5A2, ORAI2, OSBPL5, OSBPL9, OTUB1, OTUB2, OTULINL, OXT, P4HB, PABPC4, PACS2, PACSIN1, PACSIN2, PAG1, PALD1, PALM2AKAP2, PAPOLA, PARD3, PARP15, PARP4, PARVG, PBX1, PC, PCARE, PCBP3, PCED1B, PCGF3, PCID2, PCM1, PCMT1, PCMTD1, PCNT, PCSK5, PCSK6, PCSK9, PCYOX1, PCYT1A, PDCD1, PDCD1LG2, PDE4B, PDE4D, PDE4DIP, PDE6A, PDE6H, PDE8A, PDF, PDGFD, PDLIM7, PDS5A, PDSS2, PDZD9, PEBP1, PEDS1, PELI2, PELP1, PEX14, PEX5, PFDN1, PFKFB3, PGS1, PHACTR2, PHACTR4, PHAF1, PHC2, PHC3, PHF11, PHF12, PHF20, PHF21A, PHIP, PHKG2, PHLDB2, PI3, PI4K2A, PIGK, PIGL, PIGN, PIGU, PIGY, PIK3C3, PIK3CG, PIK3R1, PIK3R3, PIK3R5, PILRB, PIP4P1, PIP4P2, PISD, PITPNA, PITPNM2, PIWIL4, PKD1L1, PKP2, PLA2G4A, PLAA, PLAAT5, PLAC8, PLAGL1, PLAGL2, PLAU, PLAUR, PLB1, PLBD1, PLBD2, PLCB1, PLCD1, PLCL2, PLD1, PLEK, PLEK2, PLEKHB2, PLEKHM1, PLEKHM3, PLIN4, PLOD1, PLPP3, PLPPR3, PLRG1, PLTP, PLXDC2, PMEPA1, PMFBP1, PML, PMM2, PMP22, PNKD, PNMA8B, PNOC, PNPLA1, PNPLA2, POC1B, POLD3, POLE, POLE4, POLR1B, POLR2C, POLR2J, POLR3D, POR, POU2F1, PPA2, PPARG, PPFIBP2, PPHLN1, PPIB, PPM1A, PPM1H, PPP1R12B, PPP1R13B, PPP1R16B, PPP1R1B, PPP2R1A, PPP2R2C, PPP2R5A, PPP2R5C, PPP2R5E, PPP3CA, PPP4R3B, PPT1, PRAG1, PRAM1, PRCP, PRDM10, PRDM2, PREP, PREX1, PRG2, PRKAA1, PRKAG2, PRKAR1B, PRKAR2A, PRKCA, PRKCB, PRKCE, PRKCH, PRKCI, PRKCZ, PRKD3, PRKDC, PRKN, PRLR, PRMT5, PROC, PROM1, PRORP, PROZ, PRPF39, PRPF6, PRPF8, PRR5L, PRRC2A, PRRG4, PRSS8, PRTN3, PRUNE2, PSAP, PSD4, PSMA1, PSMB7, PTAFR, PTAR1, PTCD2, PTCH2, PTCHD4, PTEN, PTGR2, PTH2R, PTK2B, PTPN7, PTPRE, PTPRJ, PTPRM, PTPRN2, PTPRO, PTX4, PUF60, PUM1, PUS10, PXK, PXYLP1, QDPR, QPCT, QSOX1, QSOX2, QTGAL, RAB10, RAB11FIP2, RAB11FIP3, RAB20, RAB2A, RAB31, RAB38, RAB3C, RAB5IF, RAB7A, RAC1, RACGAP1, RAD23B, RAD50, RAD51B, RAD51D, RAD52, RAE1, RAI1, RALA, RALGAPA2, RALGAPB, RALGPS1, RALY, RANBP9, RAP1B, RAP1GAP, RAP1GDS1, RAP2A, RAPGEF1, RAPGEF2, RAPGEF3, RAPGEF4, RAPSN, RASA3, RASGRP1, RASSF2, RASSF3, RBKS, RBM19, RBM20, RBM23, RBM47, RBM4B, RBMS1, RBMS2, RBPJ, RBSN, RCAN1, RCAN3, RCBTB2, RCL1, RCOR1, RCVRN, RDH10, RDX, RECK, RECQL5, RERE, RETN, RETREG1, RFTN1, RFTN2, RFWD3, RFX2, RFX3, RFX7, RFX8, RGL1, RGL4, RGS12, RGS3, RGSL1, RHBDF2, RHEX, RHOBTB2, RHOH, RICTOR, RILPL1, RIN3, RIOK1, RIPK3, RIPOR2, RMI2, RNASE10, RNASE11, RNASE12, RNASE9, RNASEH2B, RNASET2, RNF10, RNF103, RNF11, RNF121, RNF14, RNF144A, RNF145, RNF19A, RNF213, RNF216, RNF39, RNF40, RNF44, ROCK2, ROPN1L, ROR2, RORA, RP1L1, RPAP2, RPH3AL, RPL13, RPL24, RPN1, RPS6KA2, RPTOR, RRBP1, RREB1, RRM2B, RSPH10B, RTCB, RUBCNL, RUFY1, RUFY4, RUNX1, RUNX2, RUNX3, RUSC2, RXFP2, RXRA, RYBP, S100A11, S100A7A, S100A8, S100P, S1PR2, SAAL1, SACK1F, SACM1L, SAG, SAMD4A, SAMSN1, SARM1, SART1, SBF2, SCAF11, SCAPER, SCARB2, SCCPDH, SCHIP1, SCML4, SCN1A, SCN8A, SCNN1A, SCPEP1, SCRIB, SCYL2, SDC2, SDCBP, SDCCAG8, SDHAF3, SEC14L1, SEC16A, SEC22A, SEC23B, SEC24D, SEC31A, SECISBP2, SEL1L, SEL1L3, SELP, SEMA3C, SEMA4B, SEMA5A, SEMA6B, SENP1, SENP6, SERGEF, SERPINB10, SERPINB13, SERPINB2, SERPINB5, SERTAD2, SESN1, SESTD1, SETBP1, SETD1B, SETD2, SF3B1, SF3B3, SFI1, SFMBT2, SFSWAP, SFTPD, SFXN1, SGIP1, SGK1, SGK3, SGMS1, SGMS2, SGO2, SGTA, SH2D3C, SH2D4B, SH3BP2, SH3BP5, SH3BP5L, SH3GL1, SH3PXD2A, SH3PXD2B, SH3TC1, SH3TC2, SHANK1, SHANK2, SHB, SHBG, SHC1, SHE, SHLD1, SHOC2, SHROOM1, SHROOM3, SHTN1, SIK3, SIPA1L1, SIPA1L2, SIRPB1, SIRT5, SKP2, SLAIN1, SLC10A1, SLC12A6, SLC13A3, SLC13A4, SLC15A4, SLC16A10, SLC16A7, SLC16A8, SLC17A9, SLC1A2, SLC1A3, SLC20A2, SLC22A23, SLC23A2, SLC24A4, SLC25A13, SLC25A25, SLC25A32, SLC25A33, SLC25A35, SLC25A37, SLC26A1, SLC26A8, SLC29A3, SLC2A14, SLC2A5, SLC2A9, SLC31A2, SLC35B1, SLC35E2B, SLC35E3, SLC36A1, SLC36A3, SLC36A4, SLC38A1, SLC38A10, SLC39A10, SLC39A11, SLC39A13, SLC39A9, SLC43A2, SLC44A1, SLC45A4, SLC46A3, SLC51A, SLC5A4, SLC67A2, SLC7A6, SLC7A7, SLC9A9, SLC9D1, SLCO3A1, SLCO5A1, SLF1, SLFN12L, SLIT3, SLPI, SLX4, SLX4IP, SLX9, SMAD4, SMAP2, SMARCA2, SMARCD1, SMCO4, SMG1, SMG5, SMG6, SMIM15, SMPD3, SMPDL3B, SMURF1, SMYD3, SNAP91, SNAPC5, SND1, SNED1, SNTB1, SNTB2, SNUPN, SNX1, SNX10, SNX14, SNX19, SNX24, SNX27, SNX29, SNX5, SOAT1, SOBP, SORCS2, SORCS3, SORD, SORL1, SORT1, SOS1, SOX6, SP1, SP110, SPAG9, SPART, SPATA13, SPATA31G1, SPECC1, SPEF2, SPG21, SPG7, SPIDR, SPIN1, SPIRE1, SPMIP2, SPMIP4, SPPL3, SPRED2, SPTA1, SPTLC2, SRGAP1, SRGAP3, SRGN, SRP9, SRPK1, SS18L2, SSBP2, SSBP3, SSH1, SSH2, SSH3, SSRP1, ST18, ST6GAL1, ST6GALNAC3, STAB1, STAB2, STAG1, STAP1, STARD6, STAT5A, STAT5B, STAU2, STC2, STIM1, STIM2, STIMATE-MUSTN1, STK10, STK17A, STK24, STK3, STK35, STK38L, STK39, STK4, STK40, STON1-GTF2A1L, STON2, STOX2, STX12, STX5, STX8, SULT1A1, SULT2B1, SULT6B1, SUSD4, SUSD6, SV2C, SVIL, SYN2, SYNE1, SYNGAP1, SYNJ2, SYNPO, SYNPO2, SYNPO2L, SYTL3, SZRD1, SZT2, TACC1, TACC3, TACR1, TACSTD2, TANGO6, TANK, TAOK3, TAP2, TARM1, TASOR2, TBC1D10C, TBC1D2, TBC1D22A, TBC1D24, TBC1D2B, TBC1D5, TBC1D7, TBC1D9, TBCD, TBCE, TBK1, TBXAS1, TCF12, TCF3, TCF4, TCF7L2, TCFL5, TCP11L1, TCP11L2, TDG, TDP1, TDRD1, TDRD5, TDRD7, TEAD3, TECR, TEKTIP1, TELO2, TENM4, TENT5A, TENT5C, TERF2, TESC, TESK2, TET2, TEX101, TEX2, TFCP2, TFDP1, TFDP2, TG, TGFA, TGFBI, TGIF2-RAB5IF, TGM3, TGOLN2, THADA, THNSL2, THRAP3, THRB, THYN1, TIMM23B, TIMP2, TIMP4, TKFC, TLE4, TLN2, TLR6, TM9SF2, TM9SF4, TMC1, TMCC1, TMEM120B, TMEM150A, TMEM154, TMEM167B, TMEM182, TMEM207, TMEM217, TMEM266, TMEM33, TMEM37, TMEM38A, TMEM52B, TMEM63A, TMEM68, TMEM71, TMEM86A, TMEM87A, TMEM94, TMIGD3, TMOD2, TMPRSS9, TNFAIP3, TNFAIP6, TNFAIP8, TNFRSF17, TNFRSF1B, TNFSF4, TNIK, TNIP3, TNKS, TNNT3, TNPO1, TNRC18, TNRC6B, TNS3, TOGARAM2, TOLLIP, TOM1L2, TOMM70, TOP1MT, TOR1B, TOX, TP53BP2, TP53RK, TP73, TPCN2, TPD52L2, TPP1, TPPP3, TPRA1, TPST1, TRAF2, TRAK1, TRAPPC10, TRAPPC6A, TRAPPC9, TREM1, TREM2, TREML4, TRIB3, TRIM14, TRIM16, TRIM27, TRIM34, TRIM38, TRIM39, TRIM55, TRIM67, TRIM7, TRIM9, TRIO, TRIP12, TRNT1, TRPC4AP, TRPM1, TRPM3, TRPM6, TRPS1, TSHR, TSLP, TSPAN14, TSPAN16, TSPAN18, TSPAN4, TSPAN9, TTBK2, TTC1, TTC32, TTC7A, TTC7B, TTC8, TTLL4, TTLL5, TTN, TUBA1C, TUBE1, TUBGCP3, TUBGCP5, TUBGCP6, TULP2, TUT1, TVP23A, TXNDC11, TYMS, TYW1B, U2SURP, UACA, UAP1, UBAC2, UBAP1, UBASH3B, UBE2H, UBE2O, UBE2R2, UBE2W, UBE3A, UBE3C, UBN1, UBR1, UBR4, UBR5, UBTD1, UBXN2A, UCHL3, UCK2, UCMA, UHRF1, UIMC1, UMODL1, UNC45A, UNC5B, UNG, UNKL, UPF1, UPP2, UQCC1, UQCRFS1, UROS, USP10, USP3, USP32, USP34, USP36, USP49, USP6NL, USP7, UTP25, UTRN, VAC14, VAMP1, VAMP5, VAPA, VAT1, VAV2, VAV3, VCL, VDR, VEPH1, VGLL4, VILL, VMP1, VNN2, VOPP1, VPS13B, VPS13D, VPS18, VPS26B, VPS26C, VPS28, VPS33A, VPS35L, VPS37C, VPS53, VPS54, VRK1, VRK2, VSTM1, VTCN1, VTI1A, WAC, WBP1L, WDFY1, WDFY2, WDFY3, WDFY4, WDHD1, WDR20, WDR25, WDR27, WDR43, WDR45B, WDR46, WDR47, WDR49, WDR64, WDR73, WDR88, WIPF1, WIPF3, WNK1, WRAP73, WT1, WWTR1, XPC, XPNPEP1, XPO7, XRCC2, XRCC3, XRCC4, XRCC5, XRN2, XXYLT1, XYLT1, YAF2, YARS1, YIPF1, YLPM1, YPEL2, YPEL3, YWHAG, YWHAZ, ZBED11, ZBED6, ZBTB14, ZBTB16, ZBTB17, ZBTB2, ZBTB24, ZBTB38, ZBTB40, ZBTB43, ZBTB47, ZC3H18, ZC3H4, ZC3H8, ZC3HC1, ZCCHC10, ZCCHC14, ZCCHC24, ZDHHC14, ZDHHC18, ZEB2, ZFAND3, ZFHX3, ZFP36L1, ZFP64, ZFP90, ZFPM1, ZFR, ZFYVE28, ZHX2, ZIC4, ZKSCAN2, ZMAT5, ZMIZ1, ZMYM2, ZMYND11, ZMYND8, ZNF106, ZNF124, ZNF143, ZNF148, ZNF276, ZNF280D, ZNF292, ZNF3, ZNF335, ZNF341, ZNF362, ZNF365, ZNF366, ZNF395, ZNF398, ZNF425, ZNF438, ZNF507, ZNF516, ZNF517, ZNF609, ZNF618, ZNF622, ZNF641, ZNF652, ZNF689, ZNF710, ZNF74, ZNF746, ZNF778, ZNF827, ZNFX1, ZNRF1, ZNRF2, ZRANB1, ZSCAN12, ZSWIM6, ZSWIM7, ZXDC, ZZEF1
